Gene lists read by software from the paper's tables and supplementary files (Rummagene). Names were converted to human gene symbols, whatever the organism studied; row order is not kept.

Genes (51): ZNF503 NPTX2 EPB41L4A TRAF3IP2 RAD51AP1 PBX2 LTB KIF3A RGS19 TP73 CRYL1 NRBP2 COL21A1 SLC1A1 UVRAG CNKSR3 CA13 MT1G TONSL DLGAP5 PSAT1 IL17RB ITPRIP ADAMDEC1 CXCR4 CPE CSPP1 MCF2L TCF7L2 EPHB2 IFTAP GTF2E1 WHRN SLC14A1 CXCL10 TPM2 EIF1 CYSTM1 MTUS1 DCUN1D5 TTLL6 FOXA2 MEST SLC22A5 ZNF467 CHST6 TNS1 TOX3 PRKAB1 HOXB6 NBEA
Column: pone.0057799.s001.docx-3-Ensembl_Gene_ID
Caption: patients based on proliferation, we also removed genes (n = 580, Table S1 in **Methods S1**)  This file contains: Figure S1 Distributions of stemness bipartition diagonal linear discriminant (DLD) scores in each dataset. In the ovarian cancer datasets, the DLD scores were all bimodal, and Gaussian mixture modeling [39] of the score was used to classify the lower scoring group as differentiated and the higher scoring group as stem-like. In the breast cancer datasets, mixture modeling was still used to discover approximate stem-like and differentiated classes, despite lack of clear bimodality. The range of scores is inconsistent in different datasets, because genes were often lost when crossing microarray platforms and potentially because of batch effects across datasets. Table S1 Proliferation genes (see Supplementary Methods) that were removed from the set of 83 GeneSigDB [35] gene signatures that were used for class discovery with ISIS [33]. After removing these genes, 2,632 genes were still used for class discovery.Table S2 Genes used to generate the stemness bipartition and their corresponding weights when predicting the bipartition in other datasets, as well as pooled t-statistics for differential expression between the stem-like and differentiated subtypes. Negative weights correspond to the differentiated subtype and positive weights correspond to the stem-like subtype. Table S3. A list of the 83 gene signatures from GeneSigDB [35] that are reported to be associated with stem cells. Table S4 The 13 gene sets used by Ben-Porath et al. to characterize classes of cancer as stem cell-like or differentiated. Genes in these gene sets were limited to those that were in the DNA microarray platform (Affy U133 Plus 2.0 platform) of the AOCS data [10]. Table S5 Gene-Set-Enrichment p-values for enrichment in stem-like and differentiated subtypes for all of the curated gene sets on MSigDB v 3.0. No multiple testing correction was used. Table S6 Gene-Set-Enrichment p-values for enrichment in stem-like and differentiated subtypes for all of the Gene Ontology gene sets on MSigDB v 3.0. No multiple testing correction was used. Table S7 Genes over-expressed in breast cancer cells containing wild type and mutant p53 from Figure 5 of Troester et al. [47] and Table 1 of Takahashi et al. [48] and whether they are over-expressed in the stem-like or differentiated subtype. P-value is for over-expression in either the stem-like or differentiated class and was calculated with the likelihood ratio test for logistic regression. Only genes in the AOCS dataset were considered. No multiple testing correction was performed. In the Troester et al., the Gene-Set-Enrichment p-value for enrichment of mutant p53 genes in stem-like subtype was 0.00004 and p-value for enrichment of WT p53 genes in differentiated subtype was 0.00005. These p-values were 0.00008 and 0.05144, respectively, in the Takahashi et al. signature.(DOCX)  Click here for additional data file

Genes (49): RGS19 CNKSR3 CYSTM1 FOXA2 KIF3A CSPP1 ZNF467 EPHB2 TP73 UVRAG COL21A1 CPE ADAMDEC1 HOXB6 NRBP2 WHRN ITPRIP RAD51AP1 NPTX2 ZNF503 PSAT1 MTUS1 TCF7L2 DCUN1D5 DLGAP5 TTLL6 GTF2E1 IL17RB MEST TRAF3IP2 SLC1A1 TONSL TOX3 CRYL1 MT1G SLC14A1 MCF2L PRKAB1 SLC22A5 CHST6 NBEA CXCL10 IFTAP CXCR4 TNS1 TPM2 CA13 EPB41L4A EIF1
Column: pone.0057799.s001.docx-3-Gene_symbol

Genes (50): SLC39A6 MYBL2 ATOSA NEO1 ATAD2 TUBA3C MAP2K4 FNBP1 RFC4 CCNA2 FAM174A MCM3 CDC25B CENPF SCO2 FOXM1 MKI67 NUDT1 NPEPPS POLD1 DDB2 AURKA UBE2C PTTG1 CCND1 CHMP4C CDCA7L GASK1B CDC25C MAD2L1 BTG2 TOP2A TRIP13 CEP55 MIS18A PREP APH1B TC2N GGH TUBA4A CDKN1A CDK1 TCEAL1 GATA3 TAP1 KIFC1 KIAA0040 CDKN3 RERG KIF23
Column: pone.0057799.s001.docx-7-Gene

Genes (32): C3orf18 BCL11A KIF23 PKMYT1 MUTYH MINDY1 PTP4A2 PRC1 FANCI SULF2 RPS27L TMEM25 ASPM CENPF KIF2C HEXIM1 LIN9 BIRC5 MAPRE1 CCNB2 STMN1 CEP55 TICRR UBE2C CDC45 PTTG1 CENPE UBE2T RILPL2 PLK1 CDCA8 MKNK2
Column: pone.0057799.s001.docx-8-Gene

Genes (113): HBD ABCG2 CSNK2A1 RBM39 RALY MELK MBNL1 ANGPT2 HBA2 ARL6IP1 DIAPH2 TUBB6 NBN CYC1 IFRD2 EIF2S2 THOC1 USP7 TPM4 RPS6KA1 BCL2 PTTG1IP CSTF3 UBAP2 VAPA TLE1 NSUN2 DNAJA3 GTPBP4 NPC1 ING1 E2F1 NOTCH3 DNAJA1 GADD45G ACAA2 PIN1 ARMC1 SYMPK RCN1 STK24 TGFA DSG2 CCNE2 ALDOA IGBP1 ANXA1 EIF3H ECE2 KIF22 BAX CRABP1 HBB NT5E DTL AZIN1 TACC3 TRIO TUBB4B PKM NUSAP1 RRP1B MYL9 GAS1 CCN4 TYMS CENPH RSL1D1 FGFR1 PAFAH1B1 MTSS1 DMRT1 PLAT GGH FEN1 INCENP SLPI ADK LDHB CD9 KRT6A FSCN1 RRM2 CDK1 PTPRZ1 VDAC3 PRPS2 SACM1L LAPTM4B LDHA GAS7 PHLDA2 PIMREG COL6A2 SYK SERPINH1 BUB1B FUBP1 B4GALT1 YES1 MYO5A FOS COL11A1 MTDH RAD21 NFIB PCDH7 MNAT1 CRTAP C2CD2 NCAPD2 HMGCS1 KRT7
Column: pone.0057799.s001.docx-9-ENSG00000128739

Genes (115): CPSF6 SPTAN1 EXOSC2 SMC2 SLC25A5 TGFBI SERPINE1 TNC ACADVL ULK1 LAMA5 LAMB1 TFAP2C SPP1 PTTG1 PDLIM5 HOPX GART RAPGEF5 EIF3D PIM1 ATP5F1B P4HA2 BCAP31 TKT DDX54 CCND1 HNRNPDL BPTF CTNNB1 NAA15 NOTCH1 TSPAN5 ATRX TRIP6 DRG1 CEBPB APC ZNF185 PHLDA3 ETHE1 ABI1 THRB JARID2 COL1A2 DBF4 IRAK1 ITGB1 CCNA2 GHITM IGF1 FBXW2 STK38 IGFBP3 LCN2 ENC1 KRT14 F2R SRSF3 ITGA8 SH3BGRL IFITM2 GLG1 CCT6A COX7C UPP1 CRIPTO DDX21 UTP4 GLRX ZFHX3 AXIN2 ELOVL2 CDK4 FOXC2 UTP18 NNMT PRC1 ADGRG1 PGK1 TSPAN6 H2AZ1 GNAS MED6 ZW10 INHBA MAPT UNG DIAPH1 RAF1 NAP1L1 ANXA3 MKRN1 REV3L CAVIN1 KLF11 TCF7 SULF2 MAOA NONO CORO1C MRPL19 MED1 PHLDA1 CENPE NFKB1 MPZL2 CTNNAL1 NUMA1 NELFCD TGFBR1 RPA3 COPS6 AP1G1 VCL
Column: pone.0057799.s001.docx-9-ENSG00000096696

Genes (114): GJB5 ABHD5 INA PDLIM7 H3-3A MRPL11 BZW1 RAB23 SOS1 AHR NUP107 PIK3CA HCFC1 SERBP1 ELP1 TAF5 SLC12A2 YWHAQ MAP7 LGALS1 NCAM1 ETS1 PLS3 SYCP1 SLC25A3 CEBPG DDIT3 SLC1A4 MAP4K4 ANKRD1 KCNJ1 SF3A1 SORL1 EFS CIP2A TFB2M PLAGL1 TOP2A GATA1 LASP1 TMPO CDH1 GUCY1B1 ZNF148 APOE COG2 HERPUD1 ARL1 PTMA UIMC1 CDKN2C HIPK2 KHDRBS1 TIPARP DUSP2 NT5DC2 BIRC5 MDFIC UBE2M MAP1B SDHD SMNDC1 CTTN HAT1 LPIN1 RBFOX2 NFKB2 STRBP WIPF1 GFI1B SLC25A36 WTAP TSFM SEC61G MED8 CRKL NFIL3 PRPF6 PTOV1 EIF2AK3 SPTBN1 FOXC1 DNAJB9 USP33 TCF7L1 SETX PIR RPE GATAD2A DHX9 ENTPD5 ATF2 CTPS1 POLR1B BRCC3 CDK6 ARPC1B ELOVL6 CKB PTGS1 PBX3 RTN1 NUP50 GTF2B MDM2 NECTIN3 EIF5 FDPS IGFBP4 NMT2 MTF2 SFPQ GSK3B NHERF1
Column: pone.0057799.s001.docx-9-ENSG00000205302

Genes (114): ACSL4 PTGS2 LRP2 UMPS S100A11 PSMA6 FBXO11 YBX1 ANP32E SLC20A1 CCNH ABLIM1 SIX4 SORBS1 SOX9 RIOX2 SYNCRIP SNRPG S100A8 BAG3 MAPK12 EPRS1 ECHS1 RBMXL1 LRRFIP1 ACYP2 LTBP1 DDX25 SMC4 PSMB4 GGPS1 SLC27A2 LDLR KPNA1 ST7 PAPOLA MYCBP STK17B GPX7 RIDA ETV1 ITGA6 MAP1LC3B KPNA2 FBXO5 GALNT3 CNBP SDHC SLC16A1 BUB1 SOAT1 CDC7 SPR HDAC2 NMD3 DNAJB6 ACOT1 EMC3 ARL4C CREB1 NCBP2 CDCA7 IL6R EPAS1 SOX2 GSTA4 DDX1 ACVR1 ARPC5 ALPL TIA1 UCHL5 TNFAIP6 CDC42EP3 CRYAB JMJD6 TNNC1 MME RRAGD FSTL1 PTBP2 TAL1 CCNT2 TMEM45A KIFAP3 SMC3 PSRC1 EHD3 MLX B3GNT2 CDKN1A MCM6 GJB3 DR1 MCM3 MLF1 S100B PEX13 BAG2 DDX18 ACADL SOX11 LAMC2 HS2ST1 PRUNE1 BEX1 S100A6 METTL5 SPAST CD2AP POLE2 CAPN2 BTG2 PTGER3
Column: pone.0057799.s001.docx-9-ENSG00000131408

Genes (112): NUP93 TPM1 CTSC APEX1 MCM5 PROS1 GNAI1 RAB31 MMP3 NSDHL DNMT3B FHL1 CHM MYCN TAGLN2 TRIP13 CBX5 NAP1L3 TM7SF2 PDE4B RAN CASP8 S100P ITGA2 FYN MCM7 CASK COL5A1 IGFBP7 BGN IMPDH2 CDK5RAP2 TNFAIP3 RFC4 MEIS1 FLNA CCND3 SFXN1 IQGAP1 UBE2I CD247 CKS1B GNL2 MLLT3 EFHC1 PTPRC SSX2IP DKC1 CBX3 RDX FBN1 CD28 FOLR1 KIF20A CDKN1C AURKA ASPM CSTA MEF2A LOX RTN4 SUB1 RUVBL2 FASTKD4 PRKACB SC5D SUCLG2 CD8B CPT1A RASGRP1 CHST2 HSPB1 MSN HMMR FABP3 CALD1 CCNB2 CACNB2 RUVBL1 ADGRA3 FBP1 LRPPRC DAG1 ILF3 BDNF KIF11 GOLT1B MPHOSPH9 SQLE ADAM12 CDC25B ATP2C1 HSPD1 CDH2 ECM1 PTX3 ABCC4 KPNB1 LAS1L TCEA1 HSP90B1 PDHA1 PSMD4 ENO1 ELL2 SH3BP4 MSH6 TPX2 TFPI CPSF3 WEE1 LCK
Column: pone.0057799.s001.docx-9-ENSG00000079257

Paper: PMC3594231
